Paper: PMC3034708
Source: Rummagene, which extracts columns of genes from supplementary tables. Genes are given as human symbols even where the study used another organism, and not in the table's order.

Column: 1476-4598-10-7.nxml--Gene
Caption: were either not expressed or were expressed at very low levels in MCF-7 and HCC**1**  Expression of tumour suppressor genes in reprogrammed breast cancer cellsRARBCST6CCND2GAS2ST18SRBCSCGB3A1RASSF1AGSTP1CDKN2A
Genes (9): CCND2, CDKN2A, CST6, GAS2, GSTP1, RARB, RASSF1, SCGB3A1, ST18
